Paper: PMC12081420
Source: Rummagene, which extracts columns of genes from supplementary tables. Genes are given as human symbols even where the study used another organism, and not in the table's order.

Column: DataSheet1.docx-0-Primer
Genes (10): MMP2 FGF2 CCL2 MMP14 MMP11 CXCL1 IL6 CDKN1A CXCL8 CDKN2A
